Source: Rummagene, which extracts columns of genes from supplementary tables. Genes are given as human symbols even where the study used another organism, and not in the table's order.

Genes (128): NRXN2, AGRN, KIF1A, SLIT2, NAV2, DLC1, NSMF, ZNF423, CDK5R1, CPNE9, SPAG9, ONECUT2, HDAC4, CIC, EGFLAM, HDAC5, FGF13, DCTN1, ADRA2C, TENM1, NTNG1, SYT1, MYCBP2, ZEB2, EML1, WNT16, ATXN1, CLMN, PTK2B, RBFOX2, DRD1, OPCML, OTX2, NDRG2, PRICKLE1, ENAH, GSK3B, MAP4, GRIN1, ARHGAP44, SLC8A1, DNM3, RGS9, ATP5PB, SYNJ1, SLITRK2, KCNC2, TENM3, SEMA4G, HPCA, DCLK1, ADGRG1, EP300, ZIC1, OLFM3, SSTR3, PENK, SHOX2, APBA2, RIMS1, LEF1, MME, NEFH, SHANK2, WNT3, CYFIP2, CRH, PICALM, WNT2, NTM, ZFHX3, AARS1, MTOR, DYNC2H1, LRRTM3, EGR3, NRXN3, BTBD3, GABRB2, APBB1, RGS14, LRRC7, PITPNM1, ADAM22, MEIS2, BCL11B, SLC1A2, MAP4K4, MACF1, ROBO1, CNR1, MEF2A, ITSN2, ADD2, FEZ1, WNT5A, ROBO2, GAS7, NFASC, SEMA7A, AQP1, ARHGEF2, CLASP2, SIPA1L1, ADGRL2, DPYSL5, RAP1GAP, PPP3CA, PTPRG, SLC4A10, KIT, CAMK2A, KALRN, DRD2, FN1, SPOCK1, DNM1L, SLC9A6, CCDC88A, ADORA2A, STK4, SEZ6L, USP33, SPTBN2, PCM1, PLXNA1, MYO9A, RNF6
Column: Table_2.XLSX-nervous_system_development-Symbol
Caption: Click here for additional data file

Genes (88): OLFM3, DRD1, AGRN, OTX2, WNT16, BTBD3, GSK3B, KALRN, SIPA1L1, WNT3, PTPRG, DNM3, MACF1, TENM3, SHOX2, PCM1, NFASC, ROBO1, WNT5A, APBB1, OPCML, RIMS1, DCLK1, CCDC88A, CLASP2, SLC9A6, MEF2A, CYFIP2, ADGRG1, FGF13, ADRA2C, ROBO2, NRXN3, NTM, CNR1, RGS14, GABRB2, CAMK2A, KIT, NTNG1, DRD2, ZEB2, PLXNA1, RNF6, FN1, ARHGEF2, SLITRK2, RAP1GAP, SEMA7A, ARHGAP44, PPP3CA, MAP4, ENAH, CDK5R1, SLC4A10, LEF1, SPAG9, LRRC7, USP33, ONECUT2, NSMF, SPTBN2, SPOCK1, SLIT2, MAPK10, DYNC2H1, DPYSL5, EML1, CLMN, NEFH, MYCBP2, ITSN2, DNM1L, PTK2B, FEZ1, MAP4K4, CPNE9, TENM1, ADORA2A, GRIN1, SYT1, RBFOX2, WNT2, IL1RAP, PICALM, HDAC5, BCL11B, MTOR
Column: Table_2.XLSX-generation_of_neurons-Symbol
Caption: Click here for additional data file

Genes (200): SSTR3, GABRB2, CCDC88A, RBFOX2, WNT2, MYO9A, AMOTL1, UGGT1, ADRA2C, RALGDS, CHRM4, GRIA4, SV2C, SEMA7A, AKAP9, PDE10A, DKK3, ACTN2, CHI3L1, KALRN, MACF1, PNOC, HCN4, RPS6KC1, ROBO2, INPP4A, DGKD, ZNF423, ADGRL2, NFASC, WNT5A, LRRTM3, DGKZ, DDX5, DNM1L, RASSF5, CSNK2A1, KITLG, BCL11B, DRD2, WFIKKN2, PDE4D, ADGRG1, SLC8A1, SYNJ1, ADCY8, G3BP2, CAMK4, CHRNA4, OTOF, ADRA1D, PTPRN2, DDX17, TENM3, DLG1, ADRA1B, OPN3, RASGRP1, APBB1, SYT9, USP34, DTNA, TAC1, RGS14, RAP1GAP, PLCB4, KL, ARHGEF9, NRXN3, KIT, PTPRG, SIPA1L1, GPR52, CACNA1G, GPR139, BIRC3, YWHAB, CRH, DRD1, SLC5A7, RYR1, KCNC2, APBA2, RGS7, GRM1, PENK, TNNI3, SPAG9, SLC9A6, CDH6, PITPNM1, RASSF4, LAMA5, TEX2, RXRG, ROBO1, ERBIN, TSPAN9, GNB1, DOCK9, GPR153, MCF2L, GSK3B, PAQR6, WNT3, MYH14, TENM1, MAPK10, TJP2, CNR1, DIRAS1, PLXNA1, PRICKLE1, STK4, DGKB, MTOR, ABTB3, HIVEP3, HDAC4, SV2A, DCTN1, DGKH, SLC1A2, HPCA, GPR6, PPP1R1B, SPTBN2, JAK1, RYR3, EGR3, GPR88, NEK4, MAP4K4, SLIT2, NDRG2, PRLR, IL1RAP, LRRC7, M6PR, VANGL1, ARHGEF2, EP300, TRPC3, ILDR2, MTMR4, CACNA1E, DNM1, RCAN2, NRXN2, HTR7, RIMS1, RERG, RIMS3, CHGA, TCF7L2, DST, DGKI, RGS9, CYFIP2, CHRNA2, KCNJ3, PRKAG2, PTK2B, WNT16, CDK5R1, GPR149, ATP6V1A, COL4A3, ATRNL1, PRICKLE2, AGRN, RGS8, CDK14, CACNA1H, CAMK2A, IGSF3, FN1, GRIN1, PIK3R5, ADORA2A, LEF1, DLC1, DCLK1, MCTP1, TMBIM6, CLASP2, MADD, TTN, SYT1, DPYSL5, ARHGAP44, PPP3CA, CADPS, RSPO3, CAMK2D, SMAD3, AKAP13, MEF2A, FGF13, PTPRT
Column: Table_2.XLSX-signaling-Symbol
Caption: Click here for additional data file

Genes (202): PLCB4, SLC5A7, CYFIP2, BCL11B, KCNJ3, MAP4K4, MCTP1, RASSF4, DGKH, SLC8A1, RASSF5, TCF7L2, YWHAB, MADD, MTMR4, WNT5A, ILDR2, HIVEP3, DIRAS1, LRRTM3, PNOC, MEF2A, DPYSL5, TJP2, SMAD3, COL4A3, DST, PRICKLE1, RPS6KC1, RYR1, SV2A, OPN3, CLASP2, INPP4A, UGGT1, PIK3R5, ADGRG1, TENM1, ADCY8, ERBIN, SSTR3, IGSF3, LAMA5, PENK, KCNC2, USP34, ROBO2, PITPNM1, PDE10A, SLIT2, AKAP13, RASGRP1, ATP6V1A, RGS9, NDRG2, APBA2, OTOF, CACNA1G, GRM1, SEMA7A, DTNA, DCTN1, LEF1, RIMS1, GPR52, GPR88, CAMK2D, APBB1, ARHGAP44, MTOR, HDAC4, DNM1, RAP1GAP, CSNK2A1, CHI3L1, GRIN1, PRICKLE2, TRPC3, KALRN, TENM3, HPCA, CRH, KIT, PPP1R1B, CACNA1H, DGKZ, DGKI, RGS7, PTPRN2, SPTBN2, MCF2L, ADRA1B, PLXNA1, DGKB, ADRA1D, PDE4D, DNM1L, BIRC3, AGRN, CHRM4, JAK1, CAMK4, CDK14, GPR139, DRD2, ADGRL2, CNR1, TTN, WNT3, DCLK1, CADPS, DLC1, TAC1, PRKAG2, MYO9A, GRIA4, SYT9, EP300, LRRC7, NRXN2, DKK3, RBFOX2, GSK3B, MAPK10, TSPAN9, ROBO1, RXRG, RALGDS, G3BP2, PPP3CA, GPR153, AKAP9, KL, CCDC88A, CACNA1E, HCN4, DDX5, GABRB2, GPR149, WNT2, ADORA2A, ABTB3, RGS8, DLG1, ZNF423, VANGL1, RSPO3, RCAN2, M6PR, MACF1, NRXN3, PTPRG, EGR3, STK4, NEK4, IL1RAP, NFASC, USP33, TMBIM6, ARHGEF2, CDH6, CAMK2A, ADRA2C, CHRNA4, TNNI3, SIPA1L1, CHRNA2, PAQR6, ATRNL1, PTK2B, DGKD, HTR7, WNT16, GNB1, RERG, MYH14, DDX17, WFIKKN2, ACTN2, AMOTL1, GPR6, SYNJ1, CDK5R1, SV2C, SLC9A6, RGS14, FGF13, RYR3, DRD1, DOCK9, TEX2, SPAG9, RNF152, ARHGEF9, SLC1A2, RIMS3, PTPRT, KITLG, SYT1, FN1, CHGA, PRLR
Column: Table_2.XLSX-cell_communication-Symbol
Caption: Click here for additional data file

Genes (90): RIMS1, HDAC5, PCM1, PTK2B, MEF2A, GABRB2, SLC4A10, CPNE9, DRD1, KALRN, TENM1, NSMF, LRRC7, MAPK10, SPAG9, MYCBP2, DRD2, ENAH, BCL11B, SIPA1L1, SLITRK2, FEZ1, NTNG1, KIT, ADRA2C, PICALM, RAP1GAP, NTM, ARHGEF2, RNF6, SEMA7A, OPCML, NRXN3, EML1, CNR1, ADORA2A, SLC9A6, WNT5A, ROBO1, CLMN, ROBO2, TENM3, SPTBN2, SLIT2, CDK5R1, PENK, RBFOX2, GRIN1, PLXNA1, OTX2, DNM1L, AGRN, NFASC, FN1, USP33, APBB1, ZEB2, IL1RAP, NEFH, SHOX2, MTOR, PTPRG, WNT16, DPYSL5, ONECUT2, MAP4K4, ADGRG1, MAP4, BTBD3, CCDC88A, CLASP2, WNT2, CYFIP2, FGF13, GSK3B, LEF1, ADAM22, ARHGAP44, DNM3, SPOCK1, WNT3, DYNC2H1, PPP3CA, DCLK1, OLFM3, CAMK2A, MACF1, RGS14, ITSN2, SYT1
Column: Table_2.XLSX-neurogenesis-Symbol
Caption: Click here for additional data file

Genes (43): CACNA1G, CADPS, PENK, DTNA, RIMS1, CRH, GPR88, SYT1, DLG1, DGKI, PNOC, SV2C, RIMS3, SLC1A2, CHRNA4, SLC5A7, GRIN1, GRIA4, CHRNA2, OTOF, SYNJ1, SV2A, DRD2, GABRB2, CACNA1E, GPR149, ADORA2A, NRXN2, EGR3, AKAP9, APBA2, SSTR3, PTPRN2, TAC1, GRM1, CNR1, DRD1, DNM1, SYT9, PPP3CA, CHRM4, GSK3B, HTR7
Column: Table_2.XLSX-trans-synaptic_signaling-Symbol
Caption: Click here for additional data file

Genes (228): SLITRK2, PTPRG, FEZ1, SEMA4G, SSTR3, TENM3, RAB7A, DDX39B, TJP2, F5, EP300, ACTN2, KITLG, ITSN2, ALDH7A1, DGKD, PRLR, FGF13, TANC1, RYR1, LRRC7, ONECUT2, RIMS1, DGKI, AQP1, ZIC1, TRPC3, OLFM3, CHGA, WFIKKN2, PENK, AKAP9, ZEB2, COL4A3, PAPPA, TAC1, PPP1R1B, TPH1, SLC8A1, CCDC136, ADGRG1, HIVEP3, TNNI3, CHRNA2, FHL1, PICALM, SHOX2, SIPA1L1, HNRNPAB, SPTBN2, GABRB2, DOCK9, ADORA2A, MEIS2, MYO9A, TIMM8B, CAMK4, CNR1, NRXN3, MAPK10, OTOF, MAN1A2, DNM3, ARHGAP44, PLEKHA5, DNM1, TTN, OPCML, WNT5A, CRH, LEF1, RSPO3, ASIC4, IL1RAP, BCL11B, CPNE9, HCN4, MMP15, AARS1, RNF6, NAV2, KIT, TCF7L2, SEZ6L, GNB1, PIK3R5, KCNC2, CDK5R1, CLMN, PAPSS1, ADRA2C, FOXP1, DGKH, DYNC2H1, ETNK2, SLIT2, KALRN, TNS3, HMCN1, MAP4, AKAP13, MACF1, DRD2, USP33, SPAG9, PDE4D, SHANK2, ZC3H13, SLC9A6, MEGF11, CLASP2, APBB1, GPR88, DIAPH2, PLXNA1, DCLK1, SEMA7A, PTK2B, SPOCK1, STK4, GRIN1, PRICKLE1, MAP4K4, BTBD3, DDX17, ILDR2, SYT1, HPCA, EML1, RASGRP1, UTRN, RGS9, SLC1A2, SLMAP, ADRA1B, ZFHX3, WNT2, GSK3B, NEFH, RGS14, PTPN3, HTR7, NTNG1, CAMK2D, FAM20A, GRIA4, SYNE1, CIC, ARHGEF2, ADAM22, MME, CHRNA4, DGKB, CBR3, HDAC5, WNT3, RBFOX2, CHI3L1, LAMA5, PCM1, MYCBP2, RAP1GAP, APBA2, GAS7, ENAH, MEF2A, SMAD3, ADRA1D, BIRC3, VANGL1, GPR149, DGKZ, NSMF, KCNJ12, DCTN1, DNM1L, ATP8A1, SPATA20, DKK3, GRM1, MTOR, DLC1, DACH1, RIF1, WNT16, MYH14, NFASC, CACNA1G, DRD1, HDLBP, PITPNM1, PPP3CA, AGRN, TENM1, KCNJ3, DTNA, NTM, HERC2, DDX5, SLC4A10, B4GALNT1, PNOC, OTX2, ROBO2, COL9A2, HOPX, FN1, KCNMA1, NRXN2, COL4A4, ATXN1, SYNJ1, CACNA1H, PHC3, ZNF423, CCDC88A, IGSF3, CAMK2A, HDAC4, DPYSL5, ADCY8, POGK, ADD2, KIF1A, DLG1, ROBO1, EGR3, CYFIP2
Column: Table_2.XLSX-multicellular_organismal_proces-Symbol
Caption: Click here for additional data file

Genes (42): HTR7, RIMS3, TAC1, SV2A, SYT1, RIMS1, ADORA2A, OTOF, NRXN2, GRIN1, PTPRN2, SSTR3, SYNJ1, DTNA, GRIA4, GABRB2, SLC1A2, SLC5A7, PNOC, DGKI, DRD1, AKAP9, PPP3CA, GPR149, CADPS, GRM1, PENK, DLG1, EGR3, CRH, CHRNA4, DNM1, CACNA1E, APBA2, GPR88, GSK3B, DRD2, SV2C, CACNA1G, CHRM4, SYT9, CHRNA2
Column: Table_2.XLSX-chemical_synaptic_transmission-Symbol
Caption: Click here for additional data file

Genes (71): CHRNA4, PNOC, SYT9, MACF1, TAC1, AKAP9, WNT3, DRD2, GNB1, DTNA, CHRNA2, WNT2, ADRA1B, GABRB2, DNM1, PPP3CA, TCF7L2, WNT5A, ILDR2, CNR1, PRICKLE2, PENK, ADRA2C, CSNK2A1, SV2C, PRICKLE1, RIMS3, GSK3B, CRH, ADORA2A, CDK14, SMAD3, HTR7, CACNA1G, GRIA4, EGR3, GPR149, DKK3, ADRA1D, DLG1, RIMS1, GRM1, SYNJ1, SYT1, KCNJ3, AMOTL1, NDRG2, ADGRG1, VANGL1, USP34, SSTR3, OTOF, RSPO3, SLC5A7, CADPS, FGF13, DRD1, SLC1A2, SV2A, DGKI, GRIN1, CHRM4, PTPRN2, APBA2, CACNA1E, CAMK2A, NRXN2, HCN4, GPR88, WNT16, LEF1
Column: Table_2.XLSX-cell-cell_signaling-Symbol
Caption: Click here for additional data file

Genes (118): CACNA1E, KCNMA1, HSPH1, KALRN, RYR1, ZIC1, FOXP1, RYR3, RIMS3, RGS9, MYCBP2, SV2A, UTRN, GCC2, KCNJ12, GBF1, TESC, CCDC88A, CAMK2D, THADA, LEF1, MTOR, FEZ1, PTPN3, TRPC3, CHGA, ATP1B3, PCM1, SLC9B2, AMOTL1, CACNA1G, STXBP5L, NECAB2, CDK5R1, TAC1, PTK2B, SLC1A2, GSK3B, SMAD3, DPP6, CNR1, ARHGEF2, HPCA, WNT3, DRD2, DRD1, TMBIM6, UBAC2, RIMS1, KCNJ9, NEFH, JCAD, ONECUT2, ROBO1, AHNAK, KIT, GRIN1, CAMK2A, NSMF, CLASP2, SLC8A1, ADRA2C, HCN4, FN1, DNM1, SLIT2, IL1RAP, EPB41, LDLRAD4, TTN, DNM3, PDE4D, DLC1, SNAP91, YWHAB, TENM1, RASSF5, APBB1, SPAG9, ADGRG1, AQP1, PTPRG, CACNA1H, KCNC2, DNM1L, DLG1, PICALM, HDAC4, MYO18A, KCNJ3, SYT9, TCF7L2, MACF1, LAMA5, SLMAP, DACH1, CRH, AKAP9, ADORA2A, PPP3CA, RASGRP1, CHRNA4, DCLK1, MAP4K4, MCTP1, RAB7A, SYT1, FHL1, FGF13, WNT5A, ATP8A1, HDAC5, MEF2A, ACTN2, PRKAG2, ARPP19, PLXNA1, KCNAB3
Column: Table_2.XLSX-regulation_of_localization-Symbol
Caption: Click here for additional data file

Genes (13): MAPK10, DRD2, GRIA4, GNB1, PPP1R1B, GSK3B, PPP3CA, KCNJ9, CAMK2D, DRD1, CAMK2A, PLCB4, KCNJ3
Column: Table_2.XLSX-Dopaminergic_synapse-Symbol
Caption: Click here for additional data file

Paper: PMC9213678
